Gene lists read by software from the paper's tables and supplementary files (Rummagene). Names were converted to human gene symbols, whatever the organism studied; row order is not kept.

Genes (5): FGG, ABCC5, IGF1, MNT, NOVA1
Column: srep33947.nxml--Unnamed_5
Caption: and, 2 choroidal neovascular (CNV) membranes of people with neovascular age-related macular degeneration (AMD)25 (**Table 3**)  OIR-responsive miRNAs and Disease-Associated Altered Expression of Genes Encoding Pertinent Experimentally Verified TargetsNeural RetinaMNTCTGF, ITGB8, MEST1, MMP1NOVA1ABCC5IGF1FGG

Paper: PMC5032015
